Paper: PMC6692810
Gene lists read by software from the paper's tables and supplementary files (Rummagene). Names were converted to human gene symbols, whatever the organism studied; row order is not kept.

Column: S2048679019000259sup001.docx-0-Unnamed_0
Caption: click here to view supplementary material
Genes (33): ABCA1 ABCG1 ACACA ACAT1 ACSL1 CD36 CPT1A CPT2 DHCR24 DHCR7 ECI1 FADS1 FADS2 FASN FDFT1 FDPS HMGCR HMGCS1 INSIG1 LDLR LSS MSR1 MYLIP NR1H3 SCAP SCARB1 SCD SLC25A20 SORL1 SORT1 SREBF1 SREBF2 VLDLR

Column: S2048679019000259sup001.docx-1-Target_gene
Caption: click here to view supplementary material
Genes (22): ACACA ACAT1 ACSL1 CD36 CPT2 DHCR24 DHCR7 ECI1 FDFT1 FDPS HMGCR LSS MYLIP NR1H3 SCAP SCARB1 SCD SLC25A20 SORL1 SORT1 SREBF1 VLDLR
